Gene lists read by software from the paper's tables and supplementary files (Rummagene). Names were converted to human gene symbols, whatever the organism studied; row order is not kept.

Genes (80): AKT1, AKT2, CASP8, CCL4, CCL5, CD40, CD80, CHUK, CTSK, CXCL10, CXCL11, CXCL8, FADD, FOS, IFNA1, IFNA10, IFNA13, IFNA14, IFNA16, IFNA17, IFNA2, IFNA21, IFNA4, IFNA5, IFNA6, IFNA7, IFNA8, IFNAR1, IFNAR2, IFNB1, IKBKB, IKBKE, IKBKG, IL12A, IL12B, IL6, IRAK1, IRAK4, IRF3, IRF7, JUN, LBP, MAP2K1, MAP2K2, MAP2K3, MAP2K4, MAP2K6, MAP2K7, MAP3K7, MAP3K8, MAPK1, MAPK10, MAPK11, MAPK12, MAPK13, MAPK14, MAPK3, MAPK8, MAPK9, NFKB1, PIK3CA, PIK3CB, PIK3CD, PIK3CG, PIK3R1, PIK3R2, PIK3R3, PIK3R5, RELA, RIPK1, STAT1, TAB2, TBK1, TICAM1, TICAM2, TIRAP, TLR3, TLR6, TLR9, TNF
Column: Table5.xlsx-TolRG-Supplementary_Table_5_Gene_list_corresponding_to_Figure_2B-_TolRG

Genes (22): AKT3, CCL3, CD14, CD86, CXCL9, IL1B, IRF5, LY96, MYD88, NFKBIA, RAC1, SPP1, TAB1, TLR1, TLR2, TLR4, TLR5, TLR7, TLR8, TOLLIP, TRAF3, TRAF6
Column: Table5.xlsx-TolRG-Unnamed_1

Genes (1382): A1CF, A2M, ABCA1, ABCC3, ABCC9, ABHD6, ABI3, ABL1, ABR, ACADS, ACER3, ACOT11, ACOX3, ACP2, ACP3, ACP5, ACSL1, ACSM5, ACTB, ACTN1, ACVR1, ACVR1B, ADA2, ADAM15, ADAM28, ADAM9, ADAMDEC1, ADAP1, ADAP2, ADGRE1, ADGRE2, ADISSP, ADORA3, ADRB1, AGPAT1, AGTRAP, AHDC1, AHR, AIF1, AIFM3, AIRIM, AKIP1, ALCAM, ALDH1A1, ALDH1B1, ALDH2, ALDH3B1, ALDOA, ALG3, ALOX5, ALPK1, ALS2CL, AMPD2, ANAPC2, ANKRA2, ANKRD22, ANKRD27, ANKRD29, ANKRD42, ANKRD50, ANO6, ANPEP, ANXA5, AP1B1, AP1S2, APEX2, APH1A, APLP2, APOBEC3A, APOC1, APOE, APOL4, APTX, AQP9, ARAP1, ARAP3, ARHGAP24, ARHGAP32, ARHGAP6, ARHGEF10L, ARHGEF11, ARHGEF40, ARID3A, ARL11, ARMCX6, ARPC1B, ARPC2, ARRB1, ARRB2, ARRDC1, ARRDC4, ASAH1, ASGR1, ASPH, ASRGL1, ATF5, ATG101, ATG16L2, ATOSB, ATP1B1, ATP1B3, ATP2A2, ATP6V0A1, ATP6V0B, ATP6V1B2, AXL, B3GNT5, B3GNT7, BACH1, BAIAP2, BASP1, BATF2, BBC3, BCAR3, BCAT1, BCL2A1, BCL2L13, BCL6, BEAN1, BEST1, BEX1, BHLHE41, BID, BLVRA, BLVRB, BMF, BMP2K, BMS1, BRI3, BRMS1, BST1, BST2, BTK, BTN2A2, C11orf21, C17orf100, C19orf38, C1QA, C1QB, C1QC, C1orf159, C1orf162, C1orf35, C1orf54, C2, C20orf96, C3, C3AR1, C5AR1, C5AR2, C7, C8orf58, CABP4, CACUL1, CALHM6, CAMK1, CAMKK1, CAMKK2, CAMLG, CAMSAP2, CAMTA1, CAPZA2, CARD9, CASP1, CASP5, CAT, CBFA2T3, CBR1, CBY1, CCDC112, CCDC124, CCDC170, CCDC18, CCDC200, CCDC88A, CCL2, CCL8, CCR1, CCSAP, CD163, CD163L1, CD180, CD1C, CD1D, CD1E, CD209, CD244, CD300C, CD300E, CD300LF, CD302, CD33, CD36, CD4, CD55, CD63, CD68, CD74, CD83, CD9, CD93, CDA, CDC42BPA, CDC42BPB, CDC42EP2, CDCA7L, CDCP1, CDH23, CDK2, CDK2AP1, CDKN1A, CDKN1C, CEACAM3, CEBPA, CEBPB, CEBPD, CEBPG, CERS5, CFD, CFL1, CFP, CHAF1A, CHKA, CHST15, CIITA, CIMAP1B, CISD3, CKB, CLDN7, CLEC10A, CLEC12A, CLEC12B, CLEC4A, CLEC4E, CLEC5A, CLEC7A, CLHC1, CLIC2, CLIP2, CLIP4, CLMN, CLTA, CMKLR1, CMTM6, CMTM7, CMYA5, CNPY3, CNRIP1, CNTLN, COA6, COG3, COL11A2, COL18A1, COLGALT1, COMT, COPRS, COQ2, CORO1B, COTL1, COX19, COX8A, CPED1, CPM, CPNE2, CPNE4, CPNE8, CPPED1, CPQ, CPT2, CPVL, CRACDL, CREB3, CREB5, CREBL2, CREG1, CRTAP, CRX, CRYL1, CSF1R, CSF2RA, CSF2RB, CSF3R, CSK, CST3, CSTA, CSTB, CSTF2T, CTBP2, CTIF, CTNND1, CTSA, CTSB, CTSD, CTSF, CTSH, CTSL, CTSS, CTTNBP2, CTTNBP2NL, CUEDC1, CUX1, CX3CR1, CXCL12, CXCL16, CXCL2, CXCL8, CYBB, CYBRD1, CYFIP1, CYP1B1, CYP2C8, CYP4B1, CYREN, CYRIA, CYTH4, DAB2, DAGLA, DCBLD2, DCDC2, DCHS1, DCUN1D1, DCUN1D5, DDC, DDIAS, DECR2, DEDD2, DENND1A, DENND5A, DENND6B, DHRS3, DHRS9, DHRSX, DLD, DMAC2, DMXL2, DNAAF11, DNAAF9, DNAH11, DNPH1, DOCK4, DOCK5, DOK3, DPM3, DPYD, DPYSL2, DRAM1, DRAP1, DSC2, DSE, DST, DTNA, DUSP3, DUSP5, DUSP6, DYNC1LI1, E4F1, EBI3, EDA2R, EDEM3, EDN1, EFCAB11, EFNB1, EGR1, EGR3, EHD4, EID2B, EIF4EBP1, EIF4G1, EMILIN2, EMP2, ENDOG, ENG, ENPP1, ENTPD1, ENY2, EPB41L2, EPB41L3, EPHB2, EPN1, EPS8, ERCC1, EREG, ETS2, ETV3L, ETV5, EVI2B, EVI5, EVI5L, EXOC3L1, EXOG, EXT2, F13A1, FAAP20, FAAP24, FAM110B, FAM161B, FAM20A, FAM20C, FANCB, FARSB, FASN, FASTKD4, FBP1, FBRSL1, FBXL2, FBXW9, FCER1A, FCER1G, FCER2, FCF1, FCGBP, FCGR1A, FCGR2A, FCGR2B, FCGR3A, FCGR3B, FCGRT, FCHO2, FCN1, FERMT2, FEZ2, FFAR2, FGD2, FGD4, FGD6, FGL2, FGR, FIBP, FILIP1L, FKBP15, FKBP1A, FKBP1B, FKBP2, FLII, FLT3, FLVCR2, FMNL2, FMO4, FN1, FNIP2, FOLR2, FPGS, FPR1, FPR3, FRAT2, FRMD4A, FRMD4B, FSCN1, FTH1, FTL, FUCA1, FYB1, FZD1, FZD2, GAA, GAB2, GAL3ST4, GAPT, GAS2L1, GAS2L3, GAS6, GAS7, GASK1B, GATM, GBE1, GDE1, GDI2, GGA1, GHDC, GIGYF1, GINM1, GINS2, GINS3, GIPC2, GK, GLIS3, GLUL, GM2A, GMFG, GNA15, GNAI2, GNAQ, GNB1, GNB4, GNMT, GNS, GOLIM4, GON7, GPAM, GPBAR1, GPNMB, GPR146, GPR34, GPR35, GPR82, GPRC5B, GPRC5C, GPS1, GPX1, GPX3, GPX4, GRB2, GRHPR, GRINA, GRK2, GRK3, GRK4, GRN, GSN, GSTA1, GSTA2, GSTA4, GSTO1, GSTP1, GUCY1A1, GUCY1A2, GUCY1B1, H1-0, HACL2, HAVCR2, HBEGF, HCAR3, HCFC1R1, HCK, HCLS1, HDAC11, HDAC3, HDAC9, HDDC3, HES4, HFE, HGF, HHEX, HIP1, HK2, HK3, HLX, HMG20B, HMOX1, HNMT, HOMER3, HOOK3, HRH1, HS6ST1, HSBP1, HSD17B4, HSDL2, HSF2BP, HSPA1A, HSPA6, HSPB1, HSPH1, HTRA1, HYAL2, ICAM4, IDO2, IDUA, IER3, IER5L, IFI27, IFI30, IFI6, IFIT3, IFITM2, IFITM3, IFNGR1, IFNGR2, IFT88, IGF1, IGSF21, IGSF6, IL13RA1, IL17D, IL18, IL18BP, IL1R1, IL1RN, IL4I1, IL6R, IMMT, IMPA2, INF2, INKA1, INSR, INTS15, IRAG1, IRAK1BP1, IRAK3, IRS2, ISG15, ITGA9, ITGAX, ITGB2, ITGB5, ITM2B, ITPK1, ITPKC, ITPRIPL2, ITSN1, IVD, JADE3, JAK2, JAM2, JDP2, JUP, KANK1, KANK2, KCNE1, KCNE3, KCNJ10, KCNJ14, KCNJ2, KCNJ5, KCNK6, KCNMA1, KCNMB1, KCNQ1, KCTD12, KCTD9, KIAA0513, KIAA0930, KIAA1614, KIT, KLF3, KLF4, KLHDC8B, KLHL17, KLHL5, KNDC1, KTI12, KYNU, L1TD1, LACC1, LACTB, LAIR1, LAMTOR1, LAMTOR4, LAPTM5, LDLRAD3, LEPR, LFNG, LGALS1, LGALS2, LGALS3, LGALS3BP, LGALS9, LGMN, LHFPL2, LILRA1, LILRA2, LILRA3, LILRA5, LILRA6, LILRB1, LILRB2, LILRB3, LILRB4, LIMS1, LIN7B, LIPA, LMAN2L, LMNA, LMO2, LOXL3, LPAR6, LPCAT2, LPL, LRMDA, LRP1, LRRC25, LRRC40, LRRC43, LRRC59, LRRFIP1, LRRK1, LRRK2, LST1, LTA4H, LTBR, LY6G5C, LY86, LYN, LYNX1, LYPD2, LYST, LYVE1, LYZ, M6PR, MACIR, MACROH2A1, MACROH2A2, MAD2L2, MAF, MAFB, MAFG, MAMDC2, MAML3, MAN2C1, MAP3K11, MAPK7, MAPKAPK3, MAPKAPK5, MAPT, MARCKS, MARCO, MARVELD1, MCCC1, MCOLN1, MCOLN3, MCTP1, MCU, ME1, ME2, MEF2A, MEF2C, MEFV, MERTK, METRNL, MFSD1, MGAT1, MGLL, MGST1, MGST2, MICAL2, MID1IP1, MIDN, MILR1, MITF, MKNK1, MMP19, MMP2, MMP9, MNDA, MOB3B, MORF4L2, MPEG1, MPI, MPP1, MPST, MRAS, MRC1, MRPL28, MRPL40, MRPL52, MRPL55, MRPS9, MS4A14, MS4A4A, MS4A6A, MS4A7, MSR1, MSRB1, MSRB2, MT2A, MTCL2, MTF1, MTFMT, MTHFD2, MTMR11, MTSS1, MX2, MXI1, MYB, MYCL, MYO1F, MYOF, NAA20, NAA38, NAAA, NAALADL2, NADK, NAGA, NAGK, NAMPT, NANOS3, NANS, NAP1L1, NAV1, NBPF10, NBPF14, NBPF9, NCAPG2, NCF2, NCKAP1L, NCKAP5L, NCMAP, NCOR2, NDRG2, NDUFA11, NDUFS4, NDUFV3, NECTIN1, NEK3, NELFE, NEU1, NEURL1, NFAM1, NFKBIZ, NICOL1, NID1, NINJ1, NINJ2, NLK, NLN, NLRC4, NLRP3, NME7, NOTCH2, NOXA1, NPC2, NPHP4, NPL, NPM1, NPTN, NR1H3, NR2F2, NR4A1, NRGN, NRIP1, NRP1, NRP2, NSDHL, NSUN6, NT5DC4, NTAN1, NUDT16, NUDT2, NUDT22, NUDT3, NUDT8, NUMB, NUP188, NUPR1, OAS1, OAS3, OAZ1, OAZ2, ODR4, OGFRL1, OLFML2B, OLFML3, OLR1, OPLAH, OPN3, OPRL1, OR52K2, OS9, OSBPL11, OSBPL1A, OSCAR, OTUD1, P2RX1, P2RX7, P2RY13, P2RY2, P2RY6, P3H2, PACSIN2, PAK1, PALD1, PAOX, PAPSS2, PARVB, PARVG, PCDH12, PCSK1, PCYT2, PDGFB, PDGFC, PDK4, PDLIM5, PEA15, PELI3, PER3, PEX16, PFKFB4, PFN1, PGD, PGM5, PHAF1, PHC2, PICALM, PID1, PIK3AP1, PIK3C2A, PILRA, PINLYP, PKD1L3, PKIB, PLA2G15, PLA2G4C, PLA2G7, PLAGL2, PLAU, PLAUR, PLBD1, PLCB2, PLD1, PLD3, PLD4, PLEC, PLEKHM2, PLEKHO1, PLEKHO2, PLIN3, PLK2, PLK3, PLOD3, PLTP, PLXDC2, PLXNB2, PLXNC1, PLXND1, PMP22, PNPLA6, PNPLA7, POLE3, POLR2I, POMGNT1, POMGNT2, POU2F2, PPARGC1B, PPCS, PPFIA3, PPIL3, PPM1D, PPM1J, PPM1N, PPP1R11, PPP1R14B, PPP1R17, PPP1R3B, PPT1, PRAM1, PRCP, PRDX1, PREP, PRKACA, PRKCD, PRMT2IP, PROCR, PROS1, PRR11, PRSS12, PRXL2B, PSAP, PSEN1, PSMC4, PSTPIP2, PTAFR, PTGES, PTGIR, PTGS1, PTGS2, PTMS, PTPN6, PTPRO, PTRHD1, PTTG1IP, PUSL1, PYCARD, PYGL, QKI, QPCT, QSER1, QSOX1, RAB10, RAB13, RAB31, RAB32, RABGAP1, RABL6, RAD23A, RAD52, RAI14, RALGAPA2, RALGPS1, RAP1GAP2, RAP2A, RAPH1, RARA, RASAL2, RASGEF1B, RASGRP4, RASSF4, RB1, RBBP5, RBM47, RBM48, RBP7, RCHY1, RCN3, RELT, RENBP, RERE, RETN, RFESD, RGL1, RGS12, RGS18, RGS19, RGS2, RHOA, RHOB, RHOBTB1, RHOC, RHOG, RILP, RIN2, RLIM, RNASE1, RNASE6, RNASET2, RNF112, RNF13, RNF130, RNF135, RNF144B, RNF149, RNF217, RNF25, RNH1, RPGR, RPP25, RPUSD1, RRAS, RRM1, RRM2B, RRP12, RSU1, RTL5, RTN1, RTN3, RTN4, RUVBL1, RXRA, RYR1, S100A10, S100A11, S100A4, S100A6, S100A8, S100A9, S100Z, SAMHD1, SAR1B, SASH1, SAT1, SBF2, SCARB2, SCIMP, SCML1, SCN1B, SCPEP1, SCRN1, SDC3, SDCBP, SECTM1, SELENOP, SEMA3A, SEMA3C, SERAC1, SERF2, SERPINA1, SERPINF1, SERPINF2, SERPING1, SFXN2, SGK1, SH2B2, SH2B3, SH2D3C, SH3BGRL, SH3BP2, SH3BP4, SH3TC1, SHTN1, SIDT2, SIGLEC1, SIGLEC10, SIGLEC11, SIGLEC14, SIGLEC7, SIGLEC9, SIGMAR1, SIPA1L2, SIRPA, SIRPB1, SIRPB2, SIRT5, SKAP2, SKIC8, SLAMF8, SLC11A1, SLC11A2, SLC12A5, SLC12A7, SLC12A9, SLC15A3, SLC16A3, SLC16A5, SLC1A3, SLC1A4, SLC24A4, SLC25A51, SLC26A6, SLC29A1, SLC2A11, SLC2A6, SLC2A8, SLC31A1, SLC31A2, SLC36A1, SLC38A6, SLC40A1, SLC43A2, SLC43A3, SLC45A4, SLC4A8, SLC6A12, SLC6A6, SLC7A7, SLC7A8, SLC8A1, SLCO2B1, SLCO6A1, SLFN11, SLIT3, SLITRK4, SMAD1, SMCO4, SMPDL3A, SMYD4, SNAP23, SNX27, SNX6, SNX7, SNX8, SNX9, SOCS6, SOD2, SORBS3, SORT1, SOWAHD, SOX4, SP1, SPARC, SPATA33, SPATA6, SPATS2L, SPECC1, SPI1, SPIC, SPN, SPR, SPRED1, SPTLC3, SPTSSB, SPX, SRC, SREBF2, SRGAP1, SRGAP2, SRGN, SRM, SS18L2, SSH3, ST14, ST3GAL6, STAB1, STAC3, STAM, STARD13, STAT2, STK38L, STON2, STX10, STX7, STXBP2, SUCNR1, SUGP1, SULT1A1, SURF1, SV2C, SVIL, SWAP70, SYK, SYNDIG1L, SYNGR2, SYT17, TAGLN, TASL, TATDN3, TAX1BP3, TBC1D12, TBC1D8, TBL2, TBPL2, TBXAS1, TCEAL8, TCF4, TCF7L2, TDRD12, TEF, TENT5A, TEP1, TESC, TEX264, TFAP2A, TFDP1, TFEC, TGFB1, TGFB2, TGFBI, THAP2, THBD, THEMIS2, THNSL2, TIMP1, TIMP2, TIPE2, TK1, TK2, TKT, TLN1, TMED8, TMEM106A, TMEM11, TMEM127, TMEM144, TMEM164, TMEM170B, TMEM176A, TMEM176B, TMEM182, TMEM201, TMEM219, TMEM255A, TMEM33, TMEM39B, TMEM51, TMEM69, TMEM86A, TMLHE, TMSB10, TMSB4X, TMT1A, TMT1B, TMTC1, TNFAIP2, TNFRSF1A, TNFRSF1B, TNFRSF8, TNFSF10, TNFSF13B, TNFSF15, TNN, TNS1, TNS2, TNS3, TOR2A, TOR4A, TPCN1, TPD52L2, TPP1, TPPP3, TRAM2, TRAPPC13, TREM1, TREM2, TRIB1, TRIM41, TRIM45, TRIM47, TRIM8, TRIO, TRIP10, TRIP6, TRMT1, TRPM2, TSPAN15, TSPAN4, TSPO, TTC22, TTC32, TTC7B, TTYH2, TTYH3, TUBA1B, TUBB6, TYK2, TYMP, TYMS, TYROBP, UBXN8, UGGT2, UNC119, UNC45B, UNC5B, UNC93B1, USF2, VAMP8, VASH1, VASP, VCAM1, VCAN, VCL, VENTX, VMO1, VNN1, VPS16, VPS18, VPS26C, VPS29, VPS37C, VSIG10, VSIG4, VSIR, WARS1, WASHC2C, WDCP, WDFY3, WDFY4, WDHD1, WDR17, WDR19, WDR81, WLS, WSB1, WWC2, XPO7, YBX1, YBX3, YPEL2, YWHAG, YWHAH, ZBTB10, ZBTB7A, ZBTB7C, ZBTB8B, ZC3H14, ZCCHC14, ZEB2, ZFAND5, ZFHX3, ZFYVE19, ZFYVE27, ZKSCAN3, ZMYM1, ZMYND15, ZNF106, ZNF124, ZNF169, ZNF185, ZNF213, ZNF304, ZNF333, ZNF343, ZNF385A, ZNF45, ZNF467, ZNF500, ZNF503, ZNF516, ZNF524, ZNF546, ZNF554, ZNF570, ZNF618, ZNF625, ZNF629, ZNF670, ZNF7, ZNF703, ZNF710, ZNF746, ZNF773, ZNG1A, ZPR1, ZSCAN20, ZSCAN32, ZYX
Column: Table5.xlsx-TolRG-Unnamed_2

Genes (670): ACTR10, ACTR1A, ACTR1B, AHCYL1, AKT1, AKT2, ANAPC1, ANAPC10, ANAPC11, ANAPC13, ANAPC4, ANAPC5, ANAPC7, AP1G1, AP1M1, AP1M2, AP1S1, AP1S3, AP2A1, AP2A2, AP2B1, AP2M1, AP2S1, AREL1, ARF1, ARIH2, ASB1, ASB10, ASB11, ASB12, ASB13, ASB14, ASB15, ASB16, ASB17, ASB18, ASB2, ASB3, ASB4, ASB5, ASB6, ASB7, ASB8, ASB9, ATG7, B2M, BCAP31, BCL10, BLK, BLMH, BLNK, BTBD1, BTBD6, BTLA, BTN1A1, BTN2A1, BTN3A1, BTN3A2, BTN3A3, BTNL2, BTNL8, BTNL9, BTRC, CALM1, CALR, CANX, CAPZA1, CAPZA3, CAPZB, CARD11, CBLB, CBLL2, CCNF, CD101, CD160, CD19, CD1A, CD1B, CD200, CD200R1, CD207, CD22, CD226, CD247, CD274, CD28, CD300A, CD300LB, CD300LD, CD300LG, CD34, CD3D, CD3E, CD3G, CD40, CD40LG, CD79A, CD79B, CD80, CD81, CD8A, CD8B, CD96, CD99, CDC16, CDC20, CDC23, CDC26, CDC27, CDC34, CDC42, CDH1, CENPE, CHUK, CLEC2B, CLEC2D, CLEC4G, CLTC, COL17A1, COL1A1, COL1A2, COL2A1, COL3A1, COLEC12, CRTAM, CTLA4, CTSC, CTSE, CTSK, CTSO, CTSV, CUL1, CUL2, CUL3, CUL5, CUL7, CXADR, CYBA, DAPP1, DCAF1, DCTN1, DCTN2, DCTN3, DCTN4, DCTN5, DCTN6, DET1, DNM1, DNM2, DNM3, DTX3L, DYNC1H1, DYNC1I1, DYNC1I2, DYNC1LI2, DYNLL1, DYNLL2, DZIP3, ELOB, ELOC, ENAH, ERAP1, ERAP2, EVL, FBXL12, FBXL13, FBXL14, FBXL15, FBXL16, FBXL18, FBXL19, FBXL20, FBXL22, FBXL3, FBXL4, FBXL5, FBXL7, FBXL8, FBXO10, FBXO11, FBXO15, FBXO17, FBXO2, FBXO21, FBXO22, FBXO27, FBXO30, FBXO31, FBXO32, FBXO4, FBXO40, FBXO41, FBXO44, FBXO6, FBXO7, FBXO9, FBXW10, FBXW11, FBXW12, FBXW2, FBXW4, FBXW5, FBXW7, FBXW8, FGA, FGB, FGG, FYB1, FYN, FZR1, GAN, GLMN, GRAP2, HACE1, HCST, HECTD1, HECTD2, HECTD3, HECW2, HERC1, HERC2, HERC3, HERC4, HERC5, HERC6, HFE, HLA-A, HLA-B, HLA-C, HLA-DMA, HLA-DMB, HLA-DOA, HLA-DOB, HLA-DPA1, HLA-DPB1, HLA-DQA1, HLA-DQA2, HLA-DQB1, HLA-DQB2, HLA-DRA, HLA-DRB1, HLA-DRB3, HLA-DRB4, HLA-DRB5, HLA-E, HLA-F, HLA-G, HMGB1, HRAS, HSPA5, HUWE1, ICAM1, ICAM2, ICAM3, ICAM5, ICOS, ICOSLG, IFITM1, IGH, IGL, IGLL5, IKBKB, IKBKG, INPP5D, ITCH, ITGA4, ITGAL, ITGAV, ITGB1, ITGB7, ITK, ITPR1, ITPR2, ITPR3, JAML, KBTBD13, KBTBD6, KBTBD7, KBTBD8, KCTD6, KCTD7, KEAP1, KIF11, KIF15, KIF18A, KIF20A, KIF22, KIF23, KIF26A, KIF2A, KIF2B, KIF2C, KIF3A, KIF3B, KIF3C, KIF4A, KIF4B, KIF5A, KIF5B, KIF5C, KIFAP3, KIR2DL1, KIR2DL2, KIR2DL3, KIR2DL4, KIR2DS1, KIR2DS2, KIR3DL1, KIR3DL2, KLC1, KLC2, KLC3, KLC4, KLHL11, KLHL13, KLHL2, KLHL20, KLHL21, KLHL22, KLHL25, KLHL3, KLHL41, KLHL42, KLHL9, KLRB1, KLRC1, KLRD1, KLRF1, KLRG1, KLRK1, KRAS, LAG3, LAIR2, LAT, LCK, LCP2, LILRA4, LILRB5, LMO7, LNPEP, LNX1, LOC102723407, LONRF1, LRR1, LRRC41, LRSAM1, LTN1, MADCAM1, MALT1, MAP3K14, MAP3K7, MAP3K8, MAPKAP1, MEX3C, MGRN1, MIB2, MICA, MICB, MKRN1, MLST8, MRC1, MRC2, MTOR, MYLIP, NCF1, NCF4, NCK1, NCOR2, NCR1, NCR2, NCR3, NCR3LG1, NECTIN2, NEDD4, NEDD4L, NFATC1, NFATC2, NFATC3, NFKB1, NFKBIB, NFKBIE, NPDC1, NPEPPS, NRAS, ORAI1, ORAI2, PAG1, PAK2, PAK3, PDCD1, PDCD1LG2, PDIA3, PDPK1, PIANP, PIK3CA, PIK3CB, PIK3CD, PIK3R1, PIK3R2, PIK3R3, PILRB, PJA1, PJA2, PLCG1, PLCG2, PPIA, PPL, PPP2CA, PPP2CB, PPP2R1A, PPP2R1B, PPP2R5A, PPP2R5B, PPP2R5C, PPP2R5D, PPP2R5E, PPP3CA, PPP3CB, PPP3R1, PRKACB, PRKACG, PRKCB, PRKCQ, PRKG1, PRKN, PRR5, PSMA1, PSMA2, PSMA3, PSMA4, PSMA5, PSMA6, PSMA7, PSMA8, PSMB1, PSMB10, PSMB11, PSMB2, PSMB3, PSMB4, PSMB5, PSMB6, PSMB7, PSMB8, PSMB9, PSMC1, PSMC2, PSMC3, PSMC5, PSMC6, PSMD1, PSMD10, PSMD11, PSMD12, PSMD13, PSMD14, PSMD2, PSMD3, PSMD4, PSMD5, PSMD6, PSMD7, PSMD8, PSMD9, PSME1, PSME2, PSME3, PSME4, PSMF1, PTEN, PTPN11, PTPN22, PTPRC, PTPRJ, PVR, RAB7A, RACGAP1, RAET1E, RAF1, RAP1A, RAP1B, RAP1GAP, RAPGEF3, RAPGEF4, RASGRP1, RASGRP2, RASGRP3, RBBP6, RBCK1, RBX1, REL, RELA, RICTOR, RIPK2, RNF111, RNF114, RNF115, RNF123, RNF126, RNF138, RNF14, RNF182, RNF19A, RNF19B, RNF213, RNF220, RNF34, RNF4, RNF41, RNF6, RNF7, RPS27A, S100A1, SEC13, SEC22B, SEC23A, SEC24A, SEC24B, SEC24C, SEC24D, SEC31A, SEC61A1, SEC61A2, SEC61B, SEC61G, SELL, SEM1, SFTPD, SH2D1A, SH2D1B, SH3GL2, SH3KBP1, SH3RF1, SIAH1, SIAH2, SIGLEC12, SIGLEC5, SIGLEC6, SIGLEC8, SIPA1, SKP1, SKP2, SLAMF6, SLAMF7, SMURF1, SMURF2, SOCS1, SOCS3, SOS1, SPSB1, SPSB2, SPSB4, SPTBN2, STIM1, STUB1, STX4, TAB2, TAP1, TAP2, TAPBP, THEM4, THOP1, TIRAP, TLR6, TNFRSF14, TPP2, TRAF7, TRAIP, TRAT1, TREML1, TREML2, TREML4, TRIB3, TRIM11, TRIM21, TRIM32, TRIM36, TRIM37, TRIM39, TRIM4, TRIM50, TRIM63, TRIM69, TRIM71, TRIM9, TRIP12, TRPC1, TUBA1A, TUBA1C, TUBA3C, TUBA3D, TUBA3E, TUBA4A, TUBA4B, TUBA8, TUBAL3, TUBB1, TUBB2A, TUBB2B, TUBB3, TUBB4A, TUBB4B, TUBB8, TUBB8B, UBA1, UBA3, UBA5, UBA52, UBA6, UBA7, UBAC1, UBB, UBC, UBE2A, UBE2B, UBE2C, UBE2D1, UBE2D2, UBE2D3, UBE2D4, UBE2E1, UBE2E2, UBE2E3, UBE2F, UBE2G1, UBE2G2, UBE2H, UBE2J1, UBE2J2, UBE2K, UBE2L3, UBE2L6, UBE2M, UBE2N, UBE2O, UBE2Q1, UBE2Q2, UBE2R2, UBE2S, UBE2U, UBE2V1, UBE2V2, UBE2W, UBE2Z, UBE3A, UBE3B, UBE3C, UBE3D, UBE4A, UBOX5, UBR1, UBR2, UBR4, UFL1, ULBP1, ULBP3, UNKL, VAMP3, VAV1, VHL, WAS, WWP1, XDH, YES1, YWHAB, YWHAZ, ZAP70, ZBTB16, ZNRF1, ZNRF2
Column: Table5.xlsx-AISRG-Supplementary_Table_5_Gene_list_corresponding_to_Figure_2B-_AISRG

Genes (100): AKT3, ANAPC2, AP1B1, AP1S2, BTK, BTN2A2, C3, CAPZA2, CD14, CD1C, CD1D, CD209, CD300C, CD300E, CD300LF, CD33, CD36, CD4, CD74, CD86, CLTA, CSK, CTSA, CTSB, CTSD, CTSF, CTSH, CTSL, CTSS, CYBB, DYNC1LI1, FBXW9, FCGR1A, FCGR2B, FCGR3A, FKBP1A, GRB2, ICAM4, IFI30, ITGB2, ITGB5, KLHL5, LAIR1, LGMN, LILRA1, LILRA2, LILRA3, LILRA5, LILRA6, LILRB1, LILRB2, LILRB3, LILRB4, LY96, LYN, MYD88, NCF2, NFKBIA, OSBPL1A, OSCAR, PAK1, PIK3AP1, PILRA, PRKACA, PSMC4, PTPN6, RAC1, RAP1GAP2, RCHY1, RILP, RLIM, RNF130, RNF144B, RNF217, RNF25, S100A8, S100A9, SAR1B, SIGLEC1, SIGLEC10, SIGLEC11, SIGLEC7, SIGLEC9, SNAP23, SRC, SYK, TLR1, TLR2, TLR4, TRAF6, TREM1, TREM2, TRIM41, TUBA1B, TUBB6, TYROBP, VAMP8, VASP, VCAM1, WSB1
Column: Table5.xlsx-AISRG-Unnamed_1

Genes (1304): A1CF, A2M, ABCA1, ABCC3, ABCC9, ABHD6, ABI3, ABL1, ABR, ACADS, ACER3, ACOT11, ACOX3, ACP2, ACP3, ACP5, ACSL1, ACSM5, ACTB, ACTN1, ACVR1, ACVR1B, ADA2, ADAM15, ADAM28, ADAM9, ADAMDEC1, ADAP1, ADAP2, ADGRE1, ADGRE2, ADISSP, ADORA3, ADRB1, AGPAT1, AGTRAP, AHDC1, AHR, AIF1, AIFM3, AIRIM, AKIP1, ALCAM, ALDH1A1, ALDH1B1, ALDH2, ALDH3B1, ALDOA, ALG3, ALOX5, ALPK1, ALS2CL, AMPD2, ANKRA2, ANKRD22, ANKRD27, ANKRD29, ANKRD42, ANKRD50, ANO6, ANPEP, ANXA5, APEX2, APH1A, APLP2, APOBEC3A, APOC1, APOE, APOL4, APTX, AQP9, ARAP1, ARAP3, ARHGAP24, ARHGAP32, ARHGAP6, ARHGEF10L, ARHGEF11, ARHGEF40, ARID3A, ARL11, ARMCX6, ARPC1B, ARPC2, ARRB1, ARRB2, ARRDC1, ARRDC4, ASAH1, ASGR1, ASPH, ASRGL1, ATF5, ATG101, ATG16L2, ATOSB, ATP1B1, ATP1B3, ATP2A2, ATP6V0A1, ATP6V0B, ATP6V1B2, AXL, B3GNT5, B3GNT7, BACH1, BAIAP2, BASP1, BATF2, BBC3, BCAR3, BCAT1, BCL2A1, BCL2L13, BCL6, BEAN1, BEST1, BEX1, BHLHE41, BID, BLVRA, BLVRB, BMF, BMP2K, BMS1, BRI3, BRMS1, BST1, BST2, C11orf21, C17orf100, C19orf38, C1QA, C1QB, C1QC, C1orf159, C1orf162, C1orf35, C1orf54, C2, C20orf96, C3AR1, C5AR1, C5AR2, C7, C8orf58, CABP4, CACUL1, CALHM6, CAMK1, CAMKK1, CAMKK2, CAMLG, CAMSAP2, CAMTA1, CARD9, CASP1, CASP5, CAT, CBFA2T3, CBR1, CBY1, CCDC112, CCDC124, CCDC170, CCDC18, CCDC200, CCDC88A, CCL2, CCL3, CCL8, CCR1, CCSAP, CD163, CD163L1, CD180, CD1E, CD244, CD302, CD55, CD63, CD68, CD83, CD9, CD93, CDA, CDC42BPA, CDC42BPB, CDC42EP2, CDCA7L, CDCP1, CDH23, CDK2, CDK2AP1, CDKN1A, CDKN1C, CEACAM3, CEBPA, CEBPB, CEBPD, CEBPG, CERS5, CFD, CFL1, CFP, CHAF1A, CHKA, CHST15, CIITA, CIMAP1B, CISD3, CKB, CLDN7, CLEC10A, CLEC12A, CLEC12B, CLEC4A, CLEC4E, CLEC5A, CLEC7A, CLHC1, CLIC2, CLIP2, CLIP4, CLMN, CMKLR1, CMTM6, CMTM7, CMYA5, CNPY3, CNRIP1, CNTLN, COA6, COG3, COL11A2, COL18A1, COLGALT1, COMT, COPRS, COQ2, CORO1B, COTL1, COX19, COX8A, CPED1, CPM, CPNE2, CPNE4, CPNE8, CPPED1, CPQ, CPT2, CPVL, CRACDL, CREB3, CREB5, CREBL2, CREG1, CRTAP, CRX, CRYL1, CSF1R, CSF2RA, CSF2RB, CSF3R, CST3, CSTA, CSTB, CSTF2T, CTBP2, CTIF, CTNND1, CTTNBP2, CTTNBP2NL, CUEDC1, CUX1, CX3CR1, CXCL12, CXCL16, CXCL2, CXCL8, CXCL9, CYBRD1, CYFIP1, CYP1B1, CYP2C8, CYP4B1, CYREN, CYRIA, CYTH4, DAB2, DAGLA, DCBLD2, DCDC2, DCHS1, DCUN1D1, DCUN1D5, DDC, DDIAS, DECR2, DEDD2, DENND1A, DENND5A, DENND6B, DHRS3, DHRS9, DHRSX, DLD, DMAC2, DMXL2, DNAAF11, DNAAF9, DNAH11, DNPH1, DOCK4, DOCK5, DOK3, DPM3, DPYD, DPYSL2, DRAM1, DRAP1, DSC2, DSE, DST, DTNA, DUSP3, DUSP5, DUSP6, E4F1, EBI3, EDA2R, EDEM3, EDN1, EFCAB11, EFNB1, EGR1, EGR3, EHD4, EID2B, EIF4EBP1, EIF4G1, EMILIN2, EMP2, ENDOG, ENG, ENPP1, ENTPD1, ENY2, EPB41L2, EPB41L3, EPHB2, EPN1, EPS8, ERCC1, EREG, ETS2, ETV3L, ETV5, EVI2B, EVI5, EVI5L, EXOC3L1, EXOG, EXT2, F13A1, FAAP20, FAAP24, FAM110B, FAM161B, FAM20A, FAM20C, FANCB, FARSB, FASN, FASTKD4, FBP1, FBRSL1, FBXL2, FCER1A, FCER1G, FCER2, FCF1, FCGBP, FCGR2A, FCGR3B, FCGRT, FCHO2, FCN1, FERMT2, FEZ2, FFAR2, FGD2, FGD4, FGD6, FGL2, FGR, FIBP, FILIP1L, FKBP15, FKBP1B, FKBP2, FLII, FLT3, FLVCR2, FMNL2, FMO4, FN1, FNIP2, FOLR2, FPGS, FPR1, FPR3, FRAT2, FRMD4A, FRMD4B, FSCN1, FTH1, FTL, FUCA1, FYB1, FZD1, FZD2, GAA, GAB2, GAL3ST4, GAPT, GAS2L1, GAS2L3, GAS6, GAS7, GASK1B, GATM, GBE1, GDE1, GDI2, GGA1, GHDC, GIGYF1, GINM1, GINS2, GINS3, GIPC2, GK, GLIS3, GLUL, GM2A, GMFG, GNA15, GNAI2, GNAQ, GNB1, GNB4, GNMT, GNS, GOLIM4, GON7, GPAM, GPBAR1, GPNMB, GPR146, GPR34, GPR35, GPR82, GPRC5B, GPRC5C, GPS1, GPX1, GPX3, GPX4, GRHPR, GRINA, GRK2, GRK3, GRK4, GRN, GSN, GSTA1, GSTA2, GSTA4, GSTO1, GSTP1, GUCY1A1, GUCY1A2, GUCY1B1, H1-0, HACL2, HAVCR2, HBEGF, HCAR3, HCFC1R1, HCK, HCLS1, HDAC11, HDAC3, HDAC9, HDDC3, HES4, HFE, HGF, HHEX, HIP1, HK2, HK3, HLX, HMG20B, HMOX1, HNMT, HOMER3, HOOK3, HRH1, HS6ST1, HSBP1, HSD17B4, HSDL2, HSF2BP, HSPA1A, HSPA6, HSPB1, HSPH1, HTRA1, HYAL2, IDO2, IDUA, IER3, IER5L, IFI27, IFI6, IFIT3, IFITM2, IFITM3, IFNGR1, IFNGR2, IFT88, IGF1, IGSF21, IGSF6, IL13RA1, IL17D, IL18, IL18BP, IL1B, IL1R1, IL1RN, IL4I1, IL6R, IMMT, IMPA2, INF2, INKA1, INSR, INTS15, IRAG1, IRAK1BP1, IRAK3, IRF5, IRS2, ISG15, ITGA9, ITGAX, ITM2B, ITPK1, ITPKC, ITPRIPL2, ITSN1, IVD, JADE3, JAK2, JAM2, JDP2, JUP, KANK1, KANK2, KCNE1, KCNE3, KCNJ10, KCNJ14, KCNJ2, KCNJ5, KCNK6, KCNMA1, KCNMB1, KCNQ1, KCTD12, KCTD9, KIAA0513, KIAA0930, KIAA1614, KIT, KLF3, KLF4, KLHDC8B, KLHL17, KNDC1, KTI12, KYNU, L1TD1, LACC1, LACTB, LAMTOR1, LAMTOR4, LAPTM5, LDLRAD3, LEPR, LFNG, LGALS1, LGALS2, LGALS3, LGALS3BP, LGALS9, LHFPL2, LIMS1, LIN7B, LIPA, LMAN2L, LMNA, LMO2, LOXL3, LPAR6, LPCAT2, LPL, LRMDA, LRP1, LRRC25, LRRC40, LRRC43, LRRC59, LRRFIP1, LRRK1, LRRK2, LST1, LTA4H, LTBR, LY6G5C, LY86, LYNX1, LYPD2, LYST, LYVE1, LYZ, M6PR, MACIR, MACROH2A1, MACROH2A2, MAD2L2, MAF, MAFB, MAFG, MAMDC2, MAML3, MAN2C1, MAP3K11, MAPK7, MAPKAPK3, MAPKAPK5, MAPT, MARCKS, MARCO, MARVELD1, MCCC1, MCOLN1, MCOLN3, MCTP1, MCU, ME1, ME2, MEF2A, MEF2C, MEFV, MERTK, METRNL, MFSD1, MGAT1, MGLL, MGST1, MGST2, MICAL2, MID1IP1, MIDN, MILR1, MITF, MKNK1, MMP19, MMP2, MMP9, MNDA, MOB3B, MORF4L2, MPEG1, MPI, MPP1, MPST, MRAS, MRC1, MRPL28, MRPL40, MRPL52, MRPL55, MRPS9, MS4A14, MS4A4A, MS4A6A, MS4A7, MSR1, MSRB1, MSRB2, MT2A, MTCL2, MTF1, MTFMT, MTHFD2, MTMR11, MTSS1, MX2, MXI1, MYB, MYCL, MYO1F, MYOF, NAA20, NAA38, NAAA, NAALADL2, NADK, NAGA, NAGK, NAMPT, NANOS3, NANS, NAP1L1, NAV1, NBPF10, NBPF14, NBPF9, NCAPG2, NCKAP1L, NCKAP5L, NCMAP, NCOR2, NDRG2, NDUFA11, NDUFS4, NDUFV3, NECTIN1, NEK3, NELFE, NEU1, NEURL1, NFAM1, NFKBIZ, NICOL1, NID1, NINJ1, NINJ2, NLK, NLN, NLRC4, NLRP3, NME7, NOTCH2, NOXA1, NPC2, NPHP4, NPL, NPM1, NPTN, NR1H3, NR2F2, NR4A1, NRGN, NRIP1, NRP1, NRP2, NSDHL, NSUN6, NT5DC4, NTAN1, NUDT16, NUDT2, NUDT22, NUDT3, NUDT8, NUMB, NUP188, NUPR1, OAS1, OAS3, OAZ1, OAZ2, ODR4, OGFRL1, OLFML2B, OLFML3, OLR1, OPLAH, OPN3, OPRL1, OR52K2, OS9, OSBPL11, OTUD1, P2RX1, P2RX7, P2RY13, P2RY2, P2RY6, P3H2, PACSIN2, PALD1, PAOX, PAPSS2, PARVB, PARVG, PCDH12, PCSK1, PCYT2, PDGFB, PDGFC, PDK4, PDLIM5, PEA15, PELI3, PER3, PEX16, PFKFB4, PFN1, PGD, PGM5, PHAF1, PHC2, PICALM, PID1, PIK3C2A, PINLYP, PKD1L3, PKIB, PLA2G15, PLA2G4C, PLA2G7, PLAGL2, PLAU, PLAUR, PLBD1, PLCB2, PLD1, PLD3, PLD4, PLEC, PLEKHM2, PLEKHO1, PLEKHO2, PLIN3, PLK2, PLK3, PLOD3, PLTP, PLXDC2, PLXNB2, PLXNC1, PLXND1, PMP22, PNPLA6, PNPLA7, POLE3, POLR2I, POMGNT1, POMGNT2, POU2F2, PPARGC1B, PPCS, PPFIA3, PPIL3, PPM1D, PPM1J, PPM1N, PPP1R11, PPP1R14B, PPP1R17, PPP1R3B, PPT1, PRAM1, PRCP, PRDX1, PREP, PRKCD, PRMT2IP, PROCR, PROS1, PRR11, PRSS12, PRXL2B, PSAP, PSEN1, PSTPIP2, PTAFR, PTGES, PTGIR, PTGS1, PTGS2, PTMS, PTPRO, PTRHD1, PTTG1IP, PUSL1, PYCARD, PYGL, QKI, QPCT, QSER1, QSOX1, RAB10, RAB13, RAB31, RAB32, RABGAP1, RABL6, RAD23A, RAD52, RAI14, RALGAPA2, RALGPS1, RAP2A, RAPH1, RARA, RASAL2, RASGEF1B, RASGRP4, RASSF4, RB1, RBBP5, RBM47, RBM48, RBP7, RCN3, RELT, RENBP, RERE, RETN, RFESD, RGL1, RGS12, RGS18, RGS19, RGS2, RHOA, RHOB, RHOBTB1, RHOC, RHOG, RIN2, RNASE1, RNASE6, RNASET2, RNF112, RNF13, RNF135, RNF149, RNH1, RPGR, RPP25, RPUSD1, RRAS, RRM1, RRM2B, RRP12, RSU1, RTL5, RTN1, RTN3, RTN4, RUVBL1, RXRA, RYR1, S100A10, S100A11, S100A4, S100A6, S100Z, SAMHD1, SASH1, SAT1, SBF2, SCARB2, SCIMP, SCML1, SCN1B, SCPEP1, SCRN1, SDC3, SDCBP, SECTM1, SELENOP, SEMA3A, SEMA3C, SERAC1, SERF2, SERPINA1, SERPINF1, SERPINF2, SERPING1, SFXN2, SGK1, SH2B2, SH2B3, SH2D3C, SH3BGRL, SH3BP2, SH3BP4, SH3TC1, SHTN1, SIDT2, SIGLEC14, SIGMAR1, SIPA1L2, SIRPA, SIRPB1, SIRPB2, SIRT5, SKAP2, SKIC8, SLAMF8, SLC11A1, SLC11A2, SLC12A5, SLC12A7, SLC12A9, SLC15A3, SLC16A3, SLC16A5, SLC1A3, SLC1A4, SLC24A4, SLC25A51, SLC26A6, SLC29A1, SLC2A11, SLC2A6, SLC2A8, SLC31A1, SLC31A2, SLC36A1, SLC38A6, SLC40A1, SLC43A2, SLC43A3, SLC45A4, SLC4A8, SLC6A12, SLC6A6, SLC7A7, SLC7A8, SLC8A1, SLCO2B1, SLCO6A1, SLFN11, SLIT3, SLITRK4, SMAD1, SMCO4, SMPDL3A, SMYD4, SNX27, SNX6, SNX7, SNX8, SNX9, SOCS6, SOD2, SORBS3, SORT1, SOWAHD, SOX4, SP1, SPARC, SPATA33, SPATA6, SPATS2L, SPECC1, SPI1, SPIC, SPN, SPP1, SPR, SPRED1, SPTLC3, SPTSSB, SPX, SREBF2, SRGAP1, SRGAP2, SRGN, SRM, SS18L2, SSH3, ST14, ST3GAL6, STAB1, STAC3, STAM, STARD13, STAT2, STK38L, STON2, STX10, STX7, STXBP2, SUCNR1, SUGP1, SULT1A1, SURF1, SV2C, SVIL, SWAP70, SYNDIG1L, SYNGR2, SYT17, TAB1, TAGLN, TASL, TATDN3, TAX1BP3, TBC1D12, TBC1D8, TBL2, TBPL2, TBXAS1, TCEAL8, TCF4, TCF7L2, TDRD12, TEF, TENT5A, TEP1, TESC, TEX264, TFAP2A, TFDP1, TFEC, TGFB1, TGFB2, TGFBI, THAP2, THBD, THEMIS2, THNSL2, TIMP1, TIMP2, TIPE2, TK1, TK2, TKT, TLN1, TLR5, TLR7, TLR8, TMED8, TMEM106A, TMEM11, TMEM127, TMEM144, TMEM164, TMEM170B, TMEM176A, TMEM176B, TMEM182, TMEM201, TMEM219, TMEM255A, TMEM33, TMEM39B, TMEM51, TMEM69, TMEM86A, TMLHE, TMSB10, TMSB4X, TMT1A, TMT1B, TMTC1, TNFAIP2, TNFRSF1A, TNFRSF1B, TNFRSF8, TNFSF10, TNFSF13B, TNFSF15, TNN, TNS1, TNS2, TNS3, TOLLIP, TOR2A, TOR4A, TPCN1, TPD52L2, TPP1, TPPP3, TRAF3, TRAM2, TRAPPC13, TRIB1, TRIM45, TRIM47, TRIM8, TRIO, TRIP10, TRIP6, TRMT1, TRPM2, TSPAN15, TSPAN4, TSPO, TTC22, TTC32, TTC7B, TTYH2, TTYH3, TYK2, TYMP, TYMS, UBXN8, UGGT2, UNC119, UNC45B, UNC5B, UNC93B1, USF2, VASH1, VCAN, VCL, VENTX, VMO1, VNN1, VPS16, VPS18, VPS26C, VPS29, VPS37C, VSIG10, VSIG4, VSIR, WARS1, WASHC2C, WDCP, WDFY3, WDFY4, WDHD1, WDR17, WDR19, WDR81, WLS, WWC2, XPO7, YBX1, YBX3, YPEL2, YWHAG, YWHAH, ZBTB10, ZBTB7A, ZBTB7C, ZBTB8B, ZC3H14, ZCCHC14, ZEB2, ZFAND5, ZFHX3, ZFYVE19, ZFYVE27, ZKSCAN3, ZMYM1, ZMYND15, ZNF106, ZNF124, ZNF169, ZNF185, ZNF213, ZNF304, ZNF333, ZNF343, ZNF385A, ZNF45, ZNF467, ZNF500, ZNF503, ZNF516, ZNF524, ZNF546, ZNF554, ZNF570, ZNF618, ZNF625, ZNF629, ZNF670, ZNF7, ZNF703, ZNF710, ZNF746, ZNF773, ZNG1A, ZPR1, ZSCAN20, ZSCAN32, ZYX
Column: Table5.xlsx-AISRG-Unnamed_2

Paper: PMC11486652 (part 2 of 2)
